Paper: PMC5474136
Source: Rummagene, which extracts columns of genes from supplementary tables. Genes are given as human symbols even where the study used another organism, and not in the table's order.

Column: v1.xml-Table_1-Unnamed_0
Genes (22): APOB, B4GALT1, CDH11, FIGN, IFIT2, IFIT3, IRF9, ISG15, NEGR1, NFIA, OAS1, PHLDA3, PRDM1, RET, RRAGD, RTP4, SRD5A2, ST3GAL5, TMEM50B, TTC7A, VAMP7, ZBP1
